Paper: PMC4453228
Gene lists read by software from the paper's tables and supplementary files (Rummagene). Names were converted to human gene symbols, whatever the organism studied; row order is not kept.

Column: 12859_2015_614_MOESM6_ESM.xlsx-Genes-Unnamed_1
Genes (76): AATF, AFG2A, DDX47, DDX52, DHX15, DKC1, DPH2, DUS1L, DUSP12, EBNA1BP2, ECM1, ELP2, ELP3, EMG1, GRWD1, GTPBP4, HAS1, HEATR1, IMP4, KCNH2, KRI1, KRR1, LTV1, MAK16, MRTO4, NGDN, NIP7, NMD3, NOB1, NOP14, NOP16, NOP2, NSA2, NSMCE3, PAK1IP1, PES1, PEX5, PNO1, POLR1A, POLR1B, POLR1E, POLR1F, POLR1G, POLR3D, PPAN, PUM3, PWP1, PWP2, RBM28, REXO4, RPF1, RPF2, RPH3AL, RRP12, RRP8, RRS1, RSL24D1, SCARF2, SOFU1, SRFBP1, TARBP1, TBL3, TRMT61A, TSR1, UCK1, UTP11, UTP15, UTP18, UTP3, UTP6, VSX2, WDR12, WDR36, WDR4, WDR46, YRDC
